Paper: PMC8183884
Source: Rummagene, which extracts columns of genes from supplementary tables. Genes are given as human symbols even where the study used another organism, and not in the table's order.

Column: main.nxml--LQTS_type
Caption: the final LQTS phenotype184, 185, 186, 187, 188, 189, 190, 191, 192, 193, 194 (**Table 4**)  Common variants associated with the QTc durationNOS1APATP1B1RNF207SCN5AC6orf204KCNH2KCNQ1TBX5SUCLA2LITAFCNOT1KCNJ2LIG3KCNE1
Genes (13): CAV3, CALM1, KCNE2, KCNH2, SNTA1, SCN4B, AKAP9, ANK2, KCNQ1, CALM3, SCN5A, KCNJ5, CALM2

Column: main.nxml--Gene
Genes (14): CNOT1, KCNH2, KCNJ2, LITAF, NOS1AP, KCNE1, TBX5, LIG3, ATP1B1, SUCLA2, SCN5A, RNF207, KCNQ1, CEP85L
